Paper: PMC10916866 (part 2 of 2)
Source: Rummagene, which extracts columns of genes from supplementary tables. Genes are given as human symbols even where the study used another organism, and not in the table's order.

Column: mbc-35-ar31-s003.xls-S5_Perseus_Results-Unnamed_1
Genes (1420): AAK1, AARS1, ABCC1, ABCC5, ABCE1, ABCF1, ABCF2, ABI1, ABI2, ABL2, ACACA, ACACB, ACAP2, ACAT1, ACBD3, ACLY, ACOT7, ACOT9, ACSL3, ACSL4, ACTN1, ACTN4, ACVR1, ACVR2A, ADAM17, ADAM9, ADAR, ADCY3, ADCY9, ADD1, ADD3, ADGRB1, ADGRG6, AFAP1L2, AFDN, AFG3L2, AFTPH, AGAP1, AGAP3, AGFG1, AGK, AHCTF1, AHCY, AHNAK, AHNAK2, AHSA1, AIMP2, AKAP10, AKAP12, ALCAM, ALDH18A1, ALDH1A3, ALDH1B1, ALDH3A2, ALDOA, ALMS1, AMOTL1, ANK3, ANKFY1, ANKRD17, ANKRD26, ANKRD50, ANKS1A, ANLN, ANO6, ANO8, ANXA1, ANXA5, AP1B1, AP1M1, AP2A1, AP2B1, AP3B1, AP3D1, AP3S1, APPL1, APPL2, ARCN1, ARF4, ARFGAP1, ARFGAP2, ARFGAP3, ARFGEF2, ARFIP1, ARHGAP1, ARHGAP12, ARHGAP18, ARHGAP21, ARHGAP31, ARHGAP32, ARHGAP35, ARHGAP42, ARHGAP5, ARHGDIA, ARHGEF1, ARHGEF10, ARHGEF11, ARHGEF12, ARHGEF2, ARHGEF40, ARL13B, ARL3, ARL6IP4, ARPC2, ASAP1, ASCC3, ASPSCR1, ATG3, ATIC, ATOX1, ATP10B, ATP13A3, ATP1A1, ATP1B3, ATP2A2, ATP2B1, ATP2B3, ATP2B4, ATP5F1A, ATP5F1B, ATP5F1C, ATP6V1A, ATP6V1B2, ATP7A, ATP8B2, ATXN2L, AUP1, AVL9, BAG3, BAIAP2, BAIAP2L1, BAMBI, BAZ1B, BCL2L2, BCLAF1, BIN1, BLTP1, BLTP3B, BLVRA, BMPR1A, BMPR2, BPNT1, BRAP, BROX, BSG, BUB3, C1orf198, C1orf21, C2CD2L, C2CD5, CABLES1, CACHD1, CACYBP, CAD, CADM4, CALU, CAMSAP1, CAND1, CANT1, CAP1, CAPN1, CAPZA1, CAPZA2, CAPZB, CARMIL1, CASK, CASKIN2, CAST, CAV1, CAVIN1, CBARP, CBL, CBX3, CC2D1B, CCDC124, CCDC28A, CCDC43, CCDC47, CCDC50, CCDC85C, CCDC88A, CCM2, CCSER2, CCT2, CCT3, CCT4, CCT5, CCT6A, CCT7, CCT8, CD22, CD276, CD2AP, CD44, CDC27, CDC37, CDC42BPA, CDC42BPB, CDC42EP1, CDC42EP2, CDC42EP3, CDC42EP4, CDCA3, CDH2, CDK16, CDK17, CDK5, CDKAL1, CDKL5, CDV3, CEMIP2, CEP170, CFL1, CHCHD3, CHD4, CHML, CHMP2B, CHMP4B, CHMP5, CHMP7, CHORDC1, CIAPIN1, CIP2A, CISD2, CIT, CKAP4, CKAP5, CLCC1, CLCN7, CLIC1, CLINT1, CLTC, CNDP2, CNN2, CNN3, CNNM3, CNNM4, CNOT1, CNOT12, CNP, COBLL1, COPA, COPB1, COPB2, COPG1, COPG2, COPZ1, CORO1B, CORO1C, COTL1, CPD, CPNE3, CPNE8, CPSF3, CRIP2, CRK, CRKL, CRYBG3, CSDE1, CSE1L, CSK, CSNK1A1, CSNK1G2, CSNK1G3, CSPG4, CSRP1, CSTB, CTDSP2, CTNNA1, CTNNB1, CTNND1, CTPS1, CTTN, CTTNBP2NL, CXADR, CYB5A, CYFIP1, CYFIP2, DAAM1, DAAM2, DAB2, DAB2IP, DAG1, DARS1, DARS2, DBN1, DBNL, DCBLD2, DCP1A, DCTN1, DCUN1D3, DDR1, DDR2, DDX17, DDX20, DDX21, DDX24, DDX46, DDX5, DDX6, DENND2B, DENND4C, DEPDC1B, DERL1, DGKD, DHCR7, DHX15, DHX29, DHX36, DHX9, DIAPH1, DIAPH3, DIP2A, DIP2B, DLC1, DLG1, DLG5, DMXL1, DNAJB1, DNAJC10, DNAJC13, DNM1L, DOCK1, DOCK11, DOCK7, DPYSL2, DRG1, DRG2, DSC3, DSG2, DSTN, DVL2, DVL3, DYNC1H1, DYNC1LI1, EDC4, EDF1, EEF1D, EEF1G, EEF2, EFHD2, EFNB1, EFNB2, EFR3A, EHBP1, EHBP1L1, EHD1, EHD4, EIF2A, EIF2S2, EIF3A, EIF3B, EIF3D, EIF3F, EIF3G, EIF3H, EIF3L, EIF4A1, EIF4B, EIF4G1, EIF4G2, EIF4H, EIF5, EIF5B, ELAVL1, ELMOD3, ELOC, ELP6, EMD, ENO1, ENSA, EPB41L1, EPB41L2, EPB41L5, EPHA2, EPHA3, EPRS1, EPS15, EPS15L1, EPS8, ERBB2, ERBB3, ERBIN, ERC1, ERP44, ESYT1, ESYT2, ETF1, EVI2B, EXOC3, EXOC4, EXOSC10, EZR, FAM114A2, FAM120A, FAM135A, FAM171B, FAM91A1, FARP1, FARP2, FARSA, FARSB, FASN, FBL, FCHO2, FEN1, FERMT2, FERMT3, FH, FHOD1, FIBP, FKBP15, FKBP3, FLNA, FLNB, FLOT1, FLRT2, FLRT3, FLVCR1, FMN1, FMNL2, FMNL3, FN1, FNBP1, FRMD4A, FRMD6, FRS2, FSCN1, FTSJ3, FUBP3, FXR1, FYN, FZD6, G3BP1, G6PD, GAB1, GAB2, GANAB, GAPDH, GAPVD1, GART, GAS7, GCN1, GEMIN5, GEN1, GFPT1, GGA3, GIGYF2, GLS, GMPS, GNA13, GNAI2, GNAI3, GNAQ, GNAS, GNG12, GNL3, GOLGA2, GOLGA3, GOLGA4, GOLGA5, GOLGB1, GOPC, GORASP2, GPR176, GPRIN1, GPRIN3, GPSM2, GPX1, GPX4, GPX8, GRB2, GSDMA, GSDME, GSK3B, GSR, GSTM3, GULP1, H4C1, HACD3, HBS1L, HCFC1, HDLBP, HELZ, HGS, HLA-A, HLCS, HM13, HNRNPA0, HNRNPA2B1, HNRNPA3, HNRNPD, HNRNPDL, HNRNPH1, HNRNPH2, HNRNPK, HNRNPL, HNRNPM, HNRNPU, HRH1, HSD17B10, HSD17B11, HSD17B12, HSP90AA1, HSP90AB1, HSP90B1, HSPA4, HSPA5, HSPA8, HSPA9, HSPB1, HSPD1, HSPH1, HYCC1, HYOU1, IARS1, IARS2, ICAM1, IDH1, IFI16, IFIT5, IFNGR1, IGBP1, IGF1R, IGF2BP2, IGF2BP3, IGF2R, IGSF11, IGSF3, IL1RAP, IL6ST, ILK, INAVA, INF2, INPP4B, INPP5F, IPO7, IQGAP1, IRS2, IST1, ITCH, ITGA2, ITGA3, ITGA4, ITGAV, ITGB1, ITGB3, ITGB5, ITM2C, ITPRID2, ITPRIPL2, JAK1, JAM3, JPH1, JPT1, KANK2, KCNN4, KCNQ5, KEAP1, KHDRBS1, KHSRP, KIAA1549, KIAA1549L, KIDINS220, KIF13B, KIF14, KIF16B, KIF23, KIF26B, KIF5B, KIRREL1, KLC1, KLC2, KNTC1, KPNA2, KPNB1, KRIT1, KRT6B, KTN1, LAMTOR1, LANCL1, LANCL2, LARP1, LARS1, LASP1, LATS1, LATS2, LBR, LDHA, LDHB, LEMD3, LGALS1, LGALS3, LGALS7, LGR4, LIMA1, LIMCH1, LIMD1, LIN7C, LLGL1, LMAN1, LMNA, LMNB1, LMTK2, LNPEP, LPCAT2, LPP, LPXN, LRBA, LRCH1, LRCH3, LRMDA, LRP12, LRP6, LRP8, LRPPRC, LRRC57, LRRC59, LRRC7, LRRC8A, LRRFIP1, LRTM3, LSG1, LSM12, LTAP1, LUC7L2, LUC7L3, LUZP1, LYN, LYPLA2, LYPLAL1, LYST, LYZ, LZIC, LZTS1, LZTS2, MACF1, MACO1, MADD, MAGED2, MAP1B, MAP2, MAP4, MAP4K3, MAP4K4, MAP4K5, MAPKAP1, MAPRE1, MAPRE2, MARCKS, MARCKSL1, MARK2, MARK3, MAT2A, MATR3, MCAM, MCCC1, MCM7, MDFIC, MEAK7, MEPCE, MICAL3, MICALL1, MICALL2, MINK1, MPP1, MPZ, MPZL1, MRE11, MRPS5, MRTFB, MSN, MTCH1, MTCL2, MTDH, MTHFD1, MTMR1, MTMR10, MTMR12, MTMR2, MTMR6, MTOR, MTPN, MYH10, MYH9, MYL6, MYO18A, MYO1B, MYO1C, MYO1D, MYO1E, MYO5A, MYO6, MYO9A, MYO9B, MYOF, N4BP1, NAA50, NACA, NAMPT, NAP1L1, NAP1L4, NARS1, NAT10, NAV1, NCAM2, NCAPH, NCCRP1, NCK1, NCK2, NCKAP1, NCKAP5L, NCOA7, NDFIP1, NDRG1, NDUFA10, NDUFAF2, NECTIN1, NECTIN2, NECTIN3, NEDD4, NEDD4L, NEK7, NEK9, NEO1, NF1, NF2, NFATC2, NGFR, NHERF1, NHERF2, NHSL1, NHSL3, NIBAN1, NIBAN2, NMT1, NNT, NONO, NOP58, NOTCH1, NOTCH2, NPLOC4, NPM1, NQO1, NRP2, NSF, NSFL1C, NSUN2, NUCLEOLIN, NUDC, NUDT5, NUFIP2, NUMA1, NUMB, NUMBL, NUP133, NUP153, NUP155, NUP214, NUP98, OCLN, OCRL, OLA1, OSBPL11, OSBPL3, OSBPL8, OSBPL9, OSMR, OSTF1, OTUB1, OTUD7B, OXSR1, P2RX7, P4HB, PA2G4, PABPC1, PACS1, PACSIN2, PACSIN3, PAG1, PAICS, PAK2, PAK4, PALM2AKAP2, PALS1, PANX1, PAPOLA, PARD3, PARD3B, PARD6G, PARK7, PARP1, PARVA, PC, PCBP1, PCBP2, PCCA, PCCB, PCDH1, PCDH7, PCDHGC3, PCMT1, PCNA, PCNX3, PDAP1, PDCD5, PDCD6IP, PDE8A, PDHB, PDIA3, PDIA4, PDIA6, PDLIM1, PDLIM5, PDLIM7, PDXDC1, PEA15, PEAK1, PEPD, PES1, PFKL, PFKM, PFN1, PFN2, PGAM5, PGK1, PGRMC2, PHACTR4, PHB1, PHGDH, PHLDA1, PHLDB1, PI4KA, PICALM, PIEZO2, PIK3R4, PIKFYVE, PIP4K2C, PIP5K1A, PIP5K1C, PKM, PKN2, PLA2G4A, PLCB1, PLCB4, PLD1, PLEC, PLEKHA4, PLEKHA5, PLEKHO2, PLIN3, PLP1, PLPP1, PLPP3, PLS3, PLSCR4, PLXNA1, PLXNB2, PLXNB3, PLXNC1, PLXND1, PML, PNN, PPFIA1, PPFIBP1, PPFIBP2, PPIA, PPIB, PPP1CA, PPP1R12A, PPP1R16A, PPP1R18, PPP1R37, PPP2R5D, PPP6R3, PRDX1, PRDX2, PRDX4, PRDX5, PRDX6, PREB, PRKCD, PRKCI, PRKDC, PRKRA, PRMT1, PRRC2C, PRUNE1, PSD3, PSMC1, PSMC2, PSMC4, PSMC6, PSMD11, PSMD2, PSMD3, PSMD4, PSME1, PSME2, PTBP1, PTCH1, PTK2, PTPN1, PTPN11, PTPN12, PTPN13, PTPN14, PTPN23, PTPN3, PTPRA, PTPRF, PTPRG, PTPRJ, PTPRM, PTPRS, PTRH2, PUF60, PXN, PYGB, PYGL, PYM1, RAB11FIP1, RAB11FIP5, RAB13, RAB14, RAB21, RAB23, RAB2A, RAB32, RAB33A, RAB34, RAB38, RAB3GAP1, RAB3GAP2, RAB7A, RAB9A, RABEP1, RABGAP1, RABL3, RABL6, RACGAP1, RACK1, RAI14, RALA, RALB, RALGAPA1, RALGAPB, RAN, RANBP1, RANBP2, RANBP3, RANGAP1, RAPGEF2, RAPGEF6, RAPH1, RARS1, RASA2, RASA3, RASAL2, RASSF8, RB1, RBM14, RBM39, RCC2, RCN1, RDX, RELCH, RELL1, REPS1, RFTN1, RFTN2, RHBDF1, RHOBTB3, RHOJ, RICTOR, RIPK1, RNF128, RNF130, RNH1, ROBO1, ROCK1, ROCK2, RP2, RP9, RPF2, RPL10, RPL11, RPL12, RPL13, RPL14, RPL15, RPL18, RPL18A, RPL19, RPL21, RPL22, RPL23, RPL24, RPL27, RPL27A, RPL28, RPL3, RPL30, RPL31, RPL32, RPL34, RPL35A, RPL38, RPL4, RPL5, RPL6, RPL7, RPL7A, RPL8, RPL9, RPLP2, RPN1, RPS11, RPS12, RPS14, RPS15A, RPS16, RPS17, RPS2, RPS20, RPS21, RPS23, RPS25, RPS27, RPS28, RPS3, RPS3A, RPS4X, RPS6, RPS6KA1, RPS6KA3, RPS6KC1, RPS7, RPS8, RPS9, RPSA, RRAS2, RRBP1, RTCB, RTN4, RUFY1, RUVBL1, S100A10, S100A11, S100A6, S100A8, S100A9, SART3, SASH1, SBF1, SBF2, SCAMP1, SCAMP3, SCARB1, SCARF2, SCFD1, SCRIB, SCYL1, SCYL2, SDC2, SDCBP, SEC16A, SEC22B, SEC24A, SEC24B, SEC31A, SEC61A1, SEMA4C, SEMA5A, SEPTIN10, SEPTIN11, SEPTIN7, SEPTIN9, SERBP1, SERPINB1, SERPINB12, SERPINB6, SERPINB8, SERPINE2, SERPINH1, SF3B1, SFPQ, SFXN1, SGCE, SH3BP4, SH3BP5L, SH3D19, SH3GL1, SH3KBP1, SH3PXD2B, SHB, SHC1, SHTN1, SIGLEC1, SIPA1L1, SIPA1L2, SLAIN2, SLC12A2, SLC12A4, SLC16A1, SLC16A3, SLC19A1, SLC1A4, SLC1A5, SLC20A1, SLC20A2, SLC23A2, SLC25A11, SLC25A13, SLC25A3, SLC25A5, SLC26A2, SLC26A6, SLC29A1, SLC30A1, SLC30A6, SLC33A1, SLC35B2, SLC38A1, SLC38A2, SLC39A10, SLC39A14, SLC39A6, SLC3A2, SLC43A3, SLC44A1, SLC4A2, SLC4A7, SLC5A3, SLC5A6, SLC6A15, SLC6A6, SLC6A8, SLC7A11, SLC7A5, SLC9A1, SLK, SMAP1, SMAP2, SMARCA5, SMC2, SMC4, SNAP23, SNAP29, SNCA, SND1, SNRPD2, SNTB1, SNTB2, SNX1, SNX17, SNX2, SNX27, SNX29, SNX3, SNX5, SNX6, SNX8, SNX9, SOAT1, SOCS6, SOWAHC, SPAG9, SPART, SPECC1, SPRED1, SPRED2, SPRY1, SPRY2, SPRY4, SPTAN1, SPTBN1, SPTLC1, SQSTM1, SRC, SREK1, SRGAP2, SRM, SRP68, SRPRA, SRRM2, SRSF11, SSH1, SSR4, STAM, STAM2, STAMBP, STAT1, STAT2, STAT3, STBD1, STEAP1, STEAP3, STIM1, STIM2, STIP1, STK10, STK24, STK38, STMN1, STOM, STRA6, STRAP, STT3A, STT3B, STUB1, STX12, STX3, STX4, STX5, STX7, STX8, STXBP1, STXBP2, STXBP3, STXBP5, STXBP6, SUCLA2, SUGT1, SUN1, SWAP70, SYAP1, SYNE2, SYNJ1, SYNM, SYT11, SYTL4, TACC1, TAGLN2, TANC1, TAOK3, TARS1, TBC1D10A, TBC1D10B, TBC1D15, TBC1D24, TBC1D2B, TBC1D5, TBC1D8, TBCB, TBCE, TBCEL, TBL1XR1, TBL2, TCERG1, TCP1, TDRD7, TECR, TENM3, TES, TEX264, TFRC, TGFBR1, TGFBR2, THBS1, THUMPD3, TIAM1, TIGAR, TIMM50, TIPRL, TJP2, TKT, TLN1, TMEM209, TMEM237, TMEM33, TMEM51, TMEM59, TMEM87A, TMEM94, TMF1, TMOD3, TMPO, TMSB4X, TMX1, TMX4, TNFRSF10B, TNFRSF19, TNFRSF1A, TNIK, TNIP1, TNS3, TOLLIP, TOR1AIP1, TP53BP2, TPD52, TPD52L2, TPM3, TPM4, TPR, TPX2, TRAP1, TRAPPC8, TRAPPC9, TRIM25, TRIM9, TRIO, TRIP11, TRIP12, TRIP6, TRPM4, TRPM7, TRPV2, TRPV4, TSC1, TTC1, TTF2, TUBB, TUFM, TULP3, TWF1, TWF2, TXNDC5, TXNL1, TXNRD1, TYMS, UACA, UBA1, UBAP2, UBAP2L, UBASH3B, UBE2L3, UBE2M, UBE2O, UBE3C, UBFD1, UBIAD1, UBL3, UBXN6, UGCG, UGDH, UGP2, UNC45A, UPP1, UQCRC1, UQCRC2, USO1, USP10, USP14, USP15, USP31, USP32, USP5, USP6NL, USP7, USP8, UTRN, VAMP3, VAMP4, VAMP5, VAMP7, VANGL1, VANGL2, VAPA, VAPB, VARS1, VASP, VAT1, VCPIP1, VDAC1, VDAC2, VDAC3, VIM, VIPAS39, VMA12, VPS13A, VPS13C, VPS25, VPS33A, VPS33B, VPS45, VPS4B, VPS51, VRK2, VTI1B, WARS1, WASF2, WASL, WDFY1, WDR1, WDR20, WDR36, WDR44, WIPF1, WIPI1, WIPI2, WLS, WWOX, WWP2, XIAP, XPO1, XPR1, XRCC5, XRCC6, XRN1, YAP1, YARS1, YES1, YKT6, YTHDF2, YWHAB, YWHAE, YWHAQ, YWHAZ, ZBTB33, ZC3H15, ZC3H7A, ZC3HAV1L, ZDHHC13, ZDHHC20, ZDHHC5, ZDHHC8, ZFPL1, ZFYVE16, ZYX
